Paper: PMC11271944
Source: Rummagene, which extracts columns of genes from supplementary tables. Genes are given as human symbols even where the study used another organism, and not in the table's order.

Column: pone.0307750.s004.xlsx-S5_Table-Unnamed_1; pone.0307750.s004.xlsx-S5_Table-Unnamed_2
Genes (40): PCK1 RXRB ACSL1 EHHADH CYP27A1 ACSL3 ACOX3 CYP7B1 AQP7 GK ACSL5 CPT2 ACSL4 RXRA DBI NR1H3 ACSBG2 SCD5 ACSL6 ACADM SCD ME1 SCP2 PLIN2 CD36 UCP1 ANGPTL4 ME3 ACOX1 CPT1A ACSBG1 ACAA1 CPT1B CPT1C SORBS1 PLIN4 PCK2 FABP3 FADS2 PPARG
